Paper: PMC5823584
Source: Rummagene, which extracts columns of genes from supplementary tables. Genes are given as human symbols even where the study used another organism, and not in the table's order.

Column: oncotarget-09-8350-s002.doc-0-12_hpi
Caption: cellular signal transduction. Detailed functional information for the identified DE proteins is shown in **Supplementary Table 1**
Genes (59): A2M, ACTG1, ACTR1A, AKR1D1, ANXA7, ATXN3, CAPNS1, CCT6A, CKAP4, CLIC2, CNN3, CSTF2, DCTN2, DPYSL2, DYNC1I2, FAM114A2, FKBP9, FNTA, GAPDH, GDI2, HNRNPC, HSP90AA1, HSPA2, HSPA8, IMMT, KLC4, KPNB1, KRT19, LMNA, LMNB2, NACA, NDUFS1, PDIA4, PKM, PLS3, PPP1CC, PRKAR1A, PRKCSH, PSPC1, PURB, RNH1, RPSA, SAE1, SDHA, SELENBP1, SKIC8, SPARC, STRAP, TGM2, TOM1L2, TPM1, TPM3, TPM4, TRAP1, TUFM, TXNDC5, VIM, WDR77, YWHAB

Column: oncotarget-09-8350-s002.doc-0-12_hpi_2
Caption: cellular signal transduction. Detailed functional information for the identified DE proteins is shown in **Supplementary Table 1**
Genes (40): A2M, ACTG1, ALDH7A1, ATXN3, CAPNS1, CAPZA1, CHP1, CIAPIN1, CKAP4, DCTN2, FKBP9, FNTA, GDI2, HNRNPC, HSP90AA1, HSPA8, IMMT, KLC4, KPNB1, KRT19, LMNA, LMNB2, NDUFS1, PDHB, PDIA4, PKM, PPP1CC, PRKAR1A, PSMA3, PSPC1, RNH1, RPSA, RUVBL2, SPARC, STRAP, TOM1L2, TPM1, TPM4, TRAP1, VIM

Column: oncotarget-09-8350-s002.doc-0-12_hpi_4
Caption: cellular signal transduction. Detailed functional information for the identified DE proteins is shown in **Supplementary Table 1**
Genes (26): A2M, ACTG1, AKR1D1, ALDH7A1, CALU, CAPNS1, CHP1, CKAP4, DCTN2, EEF1D, ENO1, GAPDH, GDI2, KRT19, KRT8, LASP1, LMNA, PDIA3, PPP2CB, PRKCSH, SKIC8, SPARC, TGM2, TPM3, TXNDC5, YARS1
